Paper: PMC13803903
Gene lists read by software from the paper's tables and supplementary files (Rummagene). Names were converted to human gene symbols, whatever the organism studied; row order is not kept.

Column: v1.xml-Table_1-Gene
Genes (10): SLC7A11 IL6 CLDN1 RPL4 GPX4 NCOA4 PTGS2 ACSL4 TFRC TJP1
